Paper: PMC7226818
Source: Rummagene, which extracts columns of genes from supplementary tables. Genes are given as human symbols even where the study used another organism, and not in the table's order.

Column: cells-09-00876.nxml--Antigen
Caption: fibronectin-coated flasks and finally into the standard culture dishes. Both flow cytometry (Figure 1A, **Table 1**)  Median fluorescence intensities registered for different antigens and cell lines during flow cytometry analysisCD34CD309CD146CD133CD45CD31vWFCD73CD90
Genes (8): PECAM1, THY1, PROM1, PTPRC, CD34, KDR, MCAM, NT5E
